Paper: PMC4849132
Gene lists read by software from the paper's tables and supplementary files (Rummagene). Names were converted to human gene symbols, whatever the organism studied; row order is not kept.

Column: v1.xml-Table_2-Gene
Genes (6): MYBPC3, TPM1, MYH7, ACTC1, TNNI3, TNNT2

Column: v1.xml-Table_3-Unnamed_0
Genes (9): MYL3, ACTC1, MYH7, MYL2, MYBPC3, TNNI3, TNNC1, TNNT2, TPM1

Column: v1.xml-Table_4-Gene
Genes (7): TNNT2, MYBPC3, MYL3, TPM1, MYH7, TNNI3, MYL2

Column: v1.xml-Table_6-Genes
Genes (7): TPM1, MYH7, TNNC1, TNNT2, MYL2, MYBPC3, TNNI3
